Gene lists read by software from the paper's tables and supplementary files (Rummagene). Names were converted to human gene symbols, whatever the organism studied; row order is not kept.

Genes (6): LEPR, GHSR, PPARG, CTRL, OCA2, LEP
Column: v1.xml-Table_1-Gene

Paper: PMC4658308
